Gene lists read by software from the paper's tables and supplementary files (Rummagene). Names were converted to human gene symbols, whatever the organism studied; row order is not kept.

Genes (6): MMP14, PAPPA, MMP9, KLK4, MMP2, LGMN
Column: ijms-23-09981.nxml--Protease
Caption: trypsin [51]. Further studies emphasized the link between proteases and clinical manifestations and tumorigenicity. **Table 2**  Summary of Selected Proteases in OvCa Tumorigenesis and MetastasisMMP-2MMP-9MMP-14uPATrypsinPAPP-ACathLCathDKLK4AEP

Paper: PMC9456334
